Paper: PMC9493111
Gene lists read by software from the paper's tables and supplementary files (Rummagene). Names were converted to human gene symbols, whatever the organism studied; row order is not kept.

Column: DataSheet1.xlsx-Sheet2-immune_check_point_gene_list
Caption: Click here for additional data file
Genes (47): TNFRSF14 NRP1 CD200R1 TNFSF15 TNFRSF25 ICOS CD80 VSIR HAVCR2 LAIR1 CD28 ICOSLG VTCN1 IDO2 TNFSF9 LAG3 KIR3DL1 CTLA4 HHLA2 CD200 CD27 PDCD1 CD44 TNFRSF9 CD86 TMIGD2 BTNL2 CD274 LGALS9 CD70 TIGIT CD244 CD40 PDCD1LG2 IDO1 TNFRSF8 CD48 CD160 TNFRSF4 BTLA ADORA2A TNFSF4 CD40LG TNFSF18 CD276 TNFSF14 TNFRSF18
